Source: Rummagene, which extracts columns of genes from supplementary tables. Genes are given as human symbols even where the study used another organism, and not in the table's order.

Genes (2172): A2M, AAK1, ABCB9, ABCE1, ABHD2, ABI1, ABLIM1, ABRAXAS1, ACAD9, ACADM, ACAP1, ACAP2, ACAT2, ACOT13, ACP1, ACTB, ACTG1, ACTN1, ACTR2, ACTR3, ADAM10, ADAM17, ADAM19, ADD3, ADH5, ADI1, ADK, ADNP, ADSL, ADSS2, AEBP2, AFF1, AGO2, AGO3, AHNAK, AIDA, AIMP1, AIP, AKAP11, AKAP13, AKAP9, AKR1B1, AKT3, AKTIP, ALDH16A1, ALG13, AMY2B, ANAPC1, ANAPC5, ANK3, ANKFY1, ANKHD1, ANKHD1-EIF4EBP3, ANKLE2, ANKRA2, ANKRD10, ANKRD12, ANKRD13A, ANKRD36B, ANKRD36C, ANKRD40, ANKRD44, ANKRD49, ANP32B, ANP32E, ANTXR2, ANXA1, ANXA5, ANXA7, AP1G1, AP1G2, AP2B1, API5, APMAP, APOBEC3A, APOBEC3C, APOBEC3D, APOBEC3F, APOBEC3G, APOL2, APOL6, APOLD1, APRT, ARCN1, ARF1, ARF4, ARF5, ARF6, ARFGEF1, ARGLU1, ARHGAP12, ARHGAP25, ARHGAP30, ARHGAP45, ARHGAP9, ARHGDIA, ARHGEF1, ARHGEF3, ARHGEF6, ARID1B, ARID4A, ARID5B, ARL17B, ARL2BP, ARL4C, ARL5C, ARL6IP1, ARL6IP4, ARL8B, ARPC1B, ARPC3, ARRB2, ARRDC3, ASCC1, ASCC3, ASF1A, ASH1L, ASXL1, ASXL2, ATAD1, ATF7IP2, ATG10, ATG3, ATM, ATOSA, ATP11B, ATP2B1, ATP2B4, ATP5F1C, ATP5F1D, ATP5F1E, ATP5IF1, ATP5MC2, ATP5MC3, ATP5ME, ATP5MF, ATP5MF-PTCD1, ATP5MG, ATP5MJ, ATP5MK, ATP5PB, ATP5PD, ATP5PO, ATP6AP2, ATP6V0B, ATP6V0C, ATP6V1F, ATP8A1, ATP9B, ATR, ATXN1, ATXN2, ATXN7, AUP1, AZIN1, B3GAT2, B4GALT1, BACC1, BANF1, BAZ2A, BAZ2B, BBIP1, BCAS2, BCAS4, BCL11B, BCL2L2-PABPN1, BCLAF1, BCLAF1P2, BDP1, BECN1, BEST1, BHLHE40, BIN2, BIRC2, BIRC3, BIRC6, BLCAP, BLOC1S6, BLTP1, BOD1L1, BOLA2, BOLA2B, BPTF, BRAF, BRD10, BRD2, BRD7, BROX, BRWD1, BSG, BTF3, BTG1, BTN3A1, BTN3A2, BUB3, BZW1, C11orf58, C11orf98, C12orf57, C12orf75, C15orf40, C16orf54, C18orf32, C19orf53, C1QBP, C1orf162, C1orf74, C21orf91, C2CD3, C2CD5, C2orf68, C5orf15, C6orf62, C6orf89, C9orf78, CAB39, CACYBP, CALCOCO2, CALM3, CAMK4, CAND1, CANX, CAPRIN1, CAPZA1, CAPZA2, CAPZB, CARD16, CARD8, CARMIL3, CASK, CASP1, CASP4, CASP8, CASP8AP2, CBFB, CBL, CBLB, CBLL1, CBX5, CCAR1, CCDC125, CCDC174, CCDC186, CCDC39, CCDC51, CCDC66, CCDC88C, CCDC91, CCDC93, CCL4, CCL4L2, CCL5, CCNC, CCND3, CCNDBP1, CCNE2, CCNI, CCNL1, CCNL2, CCR7, CCSER2, CCT2, CCT8, CCZ1, CCZ1B, CD164, CD2, CD226, CD247, CD27, CD28, CD37, CD3D, CD3G, CD4, CD40LG, CD47, CD48, CD55, CD58, CD6, CD63, CD69, CD74, CD82, CD84, CD96, CD99, CDC123, CDC14A, CDC26, CDC42EP3, CDC42SE1, CDC73, CDCA7, CDK11A, CDK12, CDK13, CDK17, CDK2AP2, CDK5RAP3, CDS2, CDV3, CEACAM21, CEBPZ, CELF1, CEMIP2, CENATAC, CENPC, CEP295, CEP350, CEP57, CEP78, CEP85L, CEPT1, CERKL, CFAP298-TCP10L, CFAP97, CFL1, CFLAR, CGGBP1, CHCHD2, CHCHD7, CHD1, CHD2, CHMP1B, CHMP5, CHORDC1, CHURC1, CHURC1-FNTB, CIAO1, CIB1, CIRBP, CIZ1, CKLF, CKLF-CMTM1, CLEC2B, CLEC2D, CLIP1, CLK1, CLK3, CLK4, CLNS1A, CLU, CMC2, CMPK1, CMTM7, CNN2, CNOT1, CNOT2, CNOT6L, CNOT7, CNOT8, CNP, CNPY2, CNST, COA1, COG1, COG5, COMMD1, COMMD6, COPA, COPB1, COPB2, COPE, COPS5, COPS6, COPS9, COPZ1, COQ10B, CORO1A, COTL1, COX14, COX17, COX19, COX20, COX4I1, COX5B, COX6A1, COX6B1, COX6C, COX7C, COX8A, COXFA4, CPNE1, CPSF2, CRBN, CREBZF, CRIP1, CRIPT, CRLF3, CS, CSDE1, CSKMT, CSNK1A1, CSNK2A2, CSPP1, CST7, CSTB, CSTF1, CSTF3, CTBP1, CTC1, CTDSP2, CTNNB1, CTR9, CTSA, CTSB, CTSC, CUL1, CUL3, CUL4A, CUL5, CUL9, CXCR3, CXCR4, CYCS, CYLD, CYP20A1, CYTH1, CYTIP, DAD1, DALRD3, DAZAP2, DBI, DCAF7, DCAF8, DCTN1, DDOST, DDT, DDTL, DDX1, DDX17, DDX18, DDX21, DDX24, DDX39A, DDX39B, DDX3X, DDX3Y, DDX47, DDX5, DDX50, DDX6, DDX60L, DEGS2, DEK, DENND2D, DENND4A, DENND4C, DENR, DGCR6, DGCR6L, DGKA, DGKE, DGLUCY, DGUOK, DHX36, DIABLO, DIAPH1, DIMT1, DIP2A, DIS3, DLD, DNAJA1, DNAJA2, DNAJB1, DNAJB14, DNAJB6, DNAJC10, DNAJC19, DNAJC2, DNAJC3, DNAJC7, DNAJC8, DOCK10, DOCK11, DOCK8, DOCK9, DPM1, DPY30, DPYD, DR1, DRAP1, DSTN, DTX3L, DYNC1H1, DYNC1I2, DYNLT1, DYRK1A, DYRK2, E2F5, EAPP, EDARADD, EDEM1, EDEM3, EED, EEF1A1, EEF1B2, EEF1D, EEF1G, EEF2, EEIG1, EFCAB14, EFTUD2, EHMT2, EID1, EIF1, EIF1B, EIF2A, EIF2AK2, EIF2S2, EIF2S3, EIF3A, EIF3C, EIF3CL, EIF3E, EIF3G, EIF3H, EIF3I, EIF3J, EIF3L, EIF3M, EIF4A1, EIF4A2, EIF4B, EIF4E, EIF4G2, EIF5, ELK4, ELOB, ELOC, ELOVL5, ELP2, EMB, EMC3, EMC4, EMC9, EMG1, EML4, EMP3, ENY2, EPC1, EPM2AIP1, EPRS1, EPSTI1, ERAP1, ERAP2, ERGIC3, ERH, ERICH1, ERLEC1, ERN1, ERO1A, ERP29, ERVK3-1, ESF1, ESYT2, ETNK1, ETS1, EVI2A, EXOC1, EXOSC10, EXOSC6, EXOSC8, EZH1, EZR, FAM107B, FAM111A, FAM120B, FAM133B, FANCD2, FARP1, FAS, FAU, FBXL20, FBXL5, FBXO11, FBXO7, FBXW2, FCMR, FCRL6, FDFT1, FDPS, FGD3, FGFR1OP2, FHIP2A, FKBP2, FKBP5, FLNA, FMC1-LUC7L2, FMNL1, FMO1, FNBP1, FNIP1, FOXK2, FOXN2, FOXN3, FOXP1, FRYL, FSCN3, FTH1, FTL, FTSJ3, FUNDC2, FUS, FXR1, FXYD5, FYB1, FYRD1, FYTTD1, G3BP1, G3BP2, GABARAP, GABARAPL2, GABBR1, GABPA, GANC, GAPDH, GAPVD1, GARIN2, GBP1, GBP2, GBP3, GBP4, GCC1, GCC2, GDPGP1, GFM2, GGA2, GGCX, GGNBP2, GHITM, GIGYF2, GIMAP1, GIMAP1-GIMAP5, GIMAP4, GIMAP5, GIMAP7, GIT2, GLIPR1, GLIPR2, GLOD4, GLRX, GLRX2, GLRX3, GLS, GNAI3, GNAS, GNB1, GNG2, GNL1, GNL3, GNLY, GOLGA4, GOLGA8A, GOLGA8B, GOLGB1, GOLM2, GOLPH3, GON4L, GOSR1, GPANK1, GPATCH11, GPATCH2L, GPBP1, GPBP1L1, GPCPD1, GPHRB, GPI, GPR15, GPR155, GPR171, GPR174, GPR183, GPR65, GPS2, GPSM3, GPX4, GRAMD1C, GRSF1, GSTK1, GSTP1, GTF2H2, GTF2I, GTF3A, GTPBP4, GUK1, GYPC, GZMA, GZMH, GZMK, H2AZ2, H3-3A, H3-3B, H3-5, H4C3, HADHA, HAPSTR1, HBP1, HBS1L, HCLS1, HCST, HDDC2, HDLBP, HEATR1, HEATR5B, HELZ, HERC1, HERC4, HERC6, HERPUD1, HERPUD2, HEXB, HEXIM1, HGS, HIF1A, HIGD2A, HIKESHI, HINT1, HIPK1, HIVEP2, HLA-A, HLA-B, HLA-C, HLA-DPA1, HLA-DPB1, HLA-DQB1, HLA-DRA, HLA-DRB1, HLA-DRB5, HLA-E, HLA-F, HLA-G, HM13, HMGB2, HMGN1, HMGN3, HNRNPA1, HNRNPA1L2, HNRNPA1L3, HNRNPA2B1, HNRNPA3, HNRNPD, HNRNPDL, HNRNPK, HNRNPL, HNRNPLL, HNRNPM, HNRNPU, HNRNPUL2, HOPX, HSBP1, HSP90B1, HSPA4, HSPA4L, HSPA9, HSPD1, HSPE1-MOB4, HTATIP2, HUWE1, HYOU1, HYPK, IAH1, IARS1, IBTK, ICAM2, ICAM3, ICOS, ID2, IDS, IER2, IER3IP1, IFI44L, IFI6, IFIT1, IFIT2, IFIT3, IFITM1, IFITM3, IFT25, IFT38, IGBP1, IGF2R, IGFLR1, IKZF1, IKZF3, IL10RA, IL24, IL2RG, IL6ST, IL7R, ILF2, IMMP1L, INO80D, INPP4B, INPP5D, INTS6, INTS8, IQGAP1, IQGAP2, IRAK4, IRF1, IRF2BP2, ISG15, ISG20, IST1, ITCH, ITGA4, ITGAL, ITGB1, ITGB2, ITK, ITM2A, ITM2B, ITSN2, IVNS1ABP, JADE2, JAK1, JAK3, JAML, JHY, JMJD1C, JPT1, JSRP1, JTB, KANSL1, KANTR, KARS1, KAT2B, KAT6A, KAT6B, KAT7, KBTBD2, KCP, KCTD2, KCTD20, KDELR3, KDM3A, KDM5A, KDM5B, KDM5D, KDSR, KIAA0586, KIF2A, KIFC1, KLC1, KLF12, KLF13, KLF6, KLHDC2, KLHL24, KLRB1, KMT2A, KPNA5, KPNA6, KPNB1, KRI1, KRIT1, KRR1, KRT10, KRTCAP2, KTN1, LAMP2, LAMTOR1, LAMTOR2, LAMTOR5, LAPTM4A, LAPTM5, LARP1, LARP7, LARS1, LATS1, LBH, LBHD1, LBR, LCOR, LDHA, LDHB, LDLRAP1, LEF1, LENG8, LGALS1, LGALS3, LGALS8, LIMD2, LIMS1, LIMS3, LIMS4, LITAF, LIX1L, LMBRD1, LNPEP, LOC102724594, LOC114841035, LOC127814297, LOC127933115, LOC128125822, LPAR6, LPIN1, LPIN2, LRBA, LRRC37A, LRRC37A2, LRRC37A3, LRRC58, LRRC75A, LRRC8C, LRRFIP1, LRRN3, LSM3, LSM8, LSP1, LTAP1, LTB, LUC7L, LY6E, LYAR, LYSMD2, M6PR, MACF1, MAD1L1, MAF, MAL, MALT1, MAMDC4, MAML1, MAN2A1, MAP1LC3B, MAP1LC3B2, MAP3K1, MAP3K2, MAP3K5, MAP4K1, MAPK1IP1L, MAPK8IP3, MARCHF6, MARCHF7, MARK3, MAT2A, MAT2B, MATR3, MBD5, MBNL1, MBP, MCL1, MCM3AP, MCUB, MDFIC, MDH1, MDH2, MDM4, MEAF6, MECP2, MED1, MED13, MED13L, MED23, MED28, MED6, MESD, MFSD11, MFSD8, MGA, MGAT4A, MGST3, MICA, MICB, MICOS10, MICU2, MIER1, MIS18BP1, MITD1, MKLN1, MKRN2, MLLT10, MLLT3, MLLT6, MMACHC, MOB3A, MON2, MORC3, MPC1, MPHOSPH8, MPZL3, MR1, MRNIP, MROH8, MRPL20, MRPL3, MRPL33, MRPL34, MRPL51, MRPL57, MRPL9, MRPS18C, MRPS21, MRPS24, MRPS6, MSL3, MSN, MT1X, MT2A, MTDH, MTERF4, MTMR2, MTO1, MTPN, MX1, MX2, MXD3, MYH9, MYL5, MYO19, MYO1F, MYSM1, N4BP1, N4BP2L2, NAA35, NAA50, NABP1, NACA, NACA2, NAE1, NAMPT, NAP1L1, NAP1L4, NAPA, NBEAL1, NBPF1, NBPF10, NBPF11, NBPF14, NBPF15, NBPF19, NBPF20, NBPF26, NBPF8, NBPF9, NBR1, NCBP2, NCBP2L, NCK1, NCKAP1L, NCOA1, NCOA3, NCOR1, NDEL1, NDFIP1, NDUFA1, NDUFA10, NDUFA12, NDUFA13, NDUFA2, NDUFA5, NDUFA6, NDUFAF6, NDUFB1, NDUFB10, NDUFB2, NDUFB4, NDUFB6, NDUFB7, NDUFB8, NDUFC1, NDUFC2, NDUFC2-KCTD14, NDUFS2, NDUFS3, NDUFS5, NDUFS6, NDUFV2, NEDD8, NELL2, NEMF, NF1, NFAT5, NFATC2, NFE2L2, NFIA, NFKBIA, NGDN, NHERF1, NHSL2, NIBAN1, NIN, NKAPD1, NKG7, NKTR, NLRC5, NME1-NME2, NME2, NMRK1, NMT2, NNT, NOC3L, NOL7, NONO, NOP10, NOP16, NOP53, NOSIP, NOTCH2, NOTCH2NLA, NOTCH2NLC, NPC2, NPEPPS, NPHP3, NPIPA1, NPIPA2, NPIPA3, NPIPA5, NPIPA6, NPIPA7, NPIPA8, NPIPA9, NPIPB11, NPIPB12, NPIPB13, NPIPB2, NPIPB4, NPIPB5, NPM1, NR1D2, NR3C1, NRBP1, NRDC, NRDE2, NSA2, NSD3, NSF, NSRP1, NSUN5, NUCB2, NUCLEOLIN, NUDC, NUDT4, NUDT5, NUFIP2, NUP160, NUP214, NUP42, NUP50, NUP54, NUP88, NUP98, NXF1, OAS1, OAS2, OAS3, OASL, OAZ1, OCIAD1, OCIAD2, OFD1, OGA, OGT, OPHN1, OPTN, OR10G2, OR10G3, OR4F3, ORC4, ORMDL1, ORMDL2, OSBPL2, OSBPL8, OSBPL9, OSER1, OTUB1, OTUD4, P2RY11, P4HB, PA2G4, PABPC1, PABPN1, PAFAH1B1, PAG1, PAIP2, PAK2, PANK3, PARK7, PARN, PARP1, PARP11, PARP14, PARP15, PARP4, PARP8, PARP9, PASK, PATL2, PAXBP1, PBDC1, PBRM1, PBXIP1, PCBD2, PCBP1, PCBP2, PCED1B, PCF11, PCID2, PCM1, PCMTD1, PCMTD2, PCNP, PCNX2, PCNX4, PCP2, PCSK7, PDCD4, PDCD6, PDCD6IP, PDE3B, PDE4DIP, PDE7A, PDHB, PDIA3, PDIA6, PDK1, PDS5B, PEDS1-UBE2V1, PET100, PEX2, PEX3, PFDN5, PGK1, PHC1, PHC3, PHF11, PHF3, PHIP, PHKB, PHKG1, PHPT1, PHTF2, PIBF1, PICALM, PIGB, PIGC, PIK3CD, PIK3CG, PIK3R1, PIKFYVE, PIM2, PIP4K2A, PIP4P1, PLAAT4, PLAC8, PLEKHA1, PLEKHA3, PLEKHA4, PLLP, PLP2, PLRG1, PLSCR1, PLTP, PLXNB3, PMPCB, PMS1, PNISR, PNN, PNP, PNRC1, PNRC2, POGK, POLR1C, POLR1D, POLR2A, POLR2B, POLR2E, POLR2G, POLR2I, POLR2J, POLR2J2, POLR2J3, POLR2K, POLR2L, POM121, POM121C, POMP, POTEE, POTEI, POTEJ, POTEM, PPA1, PPA2, PPDPF, PPHLN1, PPIA, PPIAL4G, PPIB, PPIG, PPIP5K2, PPM1K, PPP1CB, PPP1CC, PPP1R11, PPP1R12A, PPP1R18, PPP1R2, PPP2R1A, PPP2R3C, PPP3CA, PPP3CC, PPP4R3A, PPP6R1, PPP6R3, PPT1, PPTC7, PPWD1, PQBP1, PRDM1, PRDM2, PRDX2, PRDX3, PRDX5, PRDX6, PRELID1, PRELID3B, PRG4, PRH1, PRKAA1, PRKACB, PRKAR1A, PRKCB, PRKCH, PRKDC, PRNP, PRP4K, PRPF38B, PRPF39, PRPF40A, PRPF6, PRPF8, PRR13, PRR29, PRR33, PRRC2A, PRRC2C, PSIP1, PSMA1, PSMA3, PSMA4, PSMA7, PSMB1, PSMB10, PSMB2, PSMB3, PSMB8, PSMB9, PSMC2, PSMC6, PSMD11, PSMD13, PSMD4, PSMD6, PSME1, PSME2, PSME3, PSME4, PTAR1, PTBP1, PTBP3, PTCD1, PTEN, PTMA, PTP4A1, PTPN2, PTPN22, PTPN4, PTPRC, PTPRCAP, PUM1, PUM2, PXN, PYHIN1, PYROXD1, PZP, R3HDM2, RAB14, RAB21, RAB27A, RAB29, RAB2A, RAB37, RAB3GAP2, RAB5B, RAB6A, RAB6C, RAB7A, RAB8A, RABEP1, RAC2, RACK1, RAD17, RAD21, RAD50, RAD9A, RAF1, RALGAPA1, RAN, RANBP2, RANBP9, RAP1A, RAP1B, RAP1GDS1, RAP2B, RAPGEF6, RASA1, RASA2, RASGRP1, RASSF3, RASSF5, RB1CC1, RBBP4, RBBP6, RBCK1, RBIS, RBL2, RBM12, RBM17, RBM23, RBM25, RBM26, RBM27, RBM3, RBM4, RBM4B, RBM6, RBMXL1, RBPJ, RBX1, RC3H1, RC3H2, RCAN3, RCBTB2, RCOR3, RCSD1, RECQL, REEP5, RELA, RER1, RERE, RESF1, REST, RETREG2, RETSAT, REV1, REV3L, RFC4, RGCC, RGPD1, RGPD2, RGPD3, RGPD4, RGPD5, RGPD6, RGPD8, RGS1, RGS10, RGS14, RHOA, RHOF, RHOG, RHOH, RICTOR, RIGI, RIPOR2, RLIM, RMC1, RMDN1, RNASEK, RNASET2, RNF111, RNF114, RNF149, RNF19A, RNF216, RNF39, RNF7, RNMT, RNPC3, RNPS1, RO60, ROCK1, ROMO1, RORA, RPA1, RPAP2, RPAP3, RPF1, RPL10, RPL10A, RPL11, RPL12, RPL13A, RPL14, RPL15, RPL19, RPL21, RPL22, RPL23, RPL23A, RPL24, RPL26, RPL27, RPL27A, RPL28, RPL29, RPL3, RPL30, RPL31, RPL32, RPL34, RPL35, RPL35A, RPL36, RPL36A, RPL36A-HNRNPH2, RPL36AL, RPL37, RPL37A, RPL38, RPL39, RPL39L, RPL41, RPL5, RPL7, RPL7A, RPL7L1, RPL9, RPLP0, RPN2, RPS10, RPS10-NUDT3, RPS11, RPS12, RPS13, RPS14, RPS15, RPS15A, RPS16, RPS18, RPS19, RPS20, RPS21, RPS23, RPS24, RPS25, RPS26, RPS27, RPS27A, RPS27L, RPS28, RPS29, RPS3, RPS3A, RPS4X, RPS4Y1, RPS5, RPS6, RPS6KA5, RPS9, RPSA, RSAD2, RSBN1, RSL1D1, RSL24D1, RSRC1, RSRC2, RSRP1, RSU1, RTRAF, RUBCN, RUFY2, RUNX3, S100A10, S100A11, S100A4, S100PBP, S1PR1, SACM1L, SAMD3, SAMD4B, SAMD9, SAMSN1, SAR1A, SARAF, SARS1, SASH3, SAT1, SATB1, SBNO1, SCAMP2, SCAND1, SCFD1, SCML4, SDAD1, SDHA, SDHD, SEC11C, SEC22B, SEC22C, SEC31A, SEC61A2, SEC61B, SEC62, SECISBP2, SEL1L, SELENOF, SELENOH, SELENOW, SELL, SELPLG, SEM1, SEMA4D, SENP5, SENP6, SENP7, SEPTIN1, SEPTIN6, SEPTIN7, SEPTIN9, SERBP1, SERINC1, SERINC3, SERINC5, SERPINB1, SERPINB9, SET, SETD2, SETD5, SF1, SF3A1, SF3B1, SF3B2, SF3B3, SF3B4, SFPQ, SFT2D1, SFT2D2, SFXN1, SH2D1A, SH3BGRL, SH3BGRL3, SH3D19, SH3GLB1, SH3KBP1, SHFL, SHISA5, SHPRH, SIN3A, SIRAL2, SKAP1, SKIC3, SKIL, SLA, SLAMF1, SLC20A1, SLC25A20, SLC25A3, SLC25A5, SLC25A6, SLC2A14, SLC2A3, SLC30A7, SLC35F2, SLC38A1, SLC38A2, SLC39A10, SLC39A9, SLC3A2, SLC44A2, SLC4A7, SLC5A3, SLF1, SLF2, SLFN12L, SLFN14, SLFN5, SLIRP, SLTM, SLU7, SMAD2, SMAD3, SMAD4, SMAD5, SMARCA2, SMARCA5, SMARCC2, SMARCE1, SMC4, SMC5, SMCHD1, SMDT1, SMIM12, SMIM14, SMIM26, SMIM7, SMN1, SMN2, SMURF2, SNAP23, SNAPC3, SNAPC5, SND1, SNRK, SNRNP27, SNRPA1, SNRPB2, SNRPG, SNRPN, SNTB2, SNU13, SNURF, SNW1, SNX14, SNX17, SNX19, SNX20, SNX22, SNX32, SNX5, SNX6, SOD1, SORL1, SOS1, SP110, SP140, SP140L, SPCS1, SPCS2, SPDYA, SPG11, SPOCK2, SPTAN1, SQSTM1, SRGAP2, SRGAP2B, SRGAP2C, SRGN, SRI, SRP14, SRP19, SRP72, SRP9, SRPK2, SRRM2, SRSF10, SRSF11, SRSF2, SRSF3, SRSF5, SRSF6, SRSF7, SS18, SS18L2, SSB, SSBP1, SSH1, SSR1, SSR3, SSR4, SSU72, ST3GAL1, ST6GAL1, ST8SIA4, STAG2, STAG3, STARD5, STAT1, STAT2, STAT3, STAT4, STAT5B, STAT6, STK17A, STK17B, STK24, STK26, STK38, STMP1, STOM, STT3B, STX16, STX17, STX2, STXBP3, SUB1, SUMF2, SUMO1, SUMO2, SUMO3, SUPT16H, SUPT20H, SUPT5H, SVIP, SYAP1, SYF2, SYNC, SYNCRIP, SYNE1, SYNRG, SYPL1, SYTL2, SYVN1, TAB2, TACC1, TAF10, TAF12, TAF1D, TAF2, TAF5, TAF7, TAGLN2, TALDO1, TANK, TAOK1, TAOK3, TAP1, TAP2, TAPBP, TAPBPL, TARDBP, TASOR, TASOR2, TATDN1, TAX1BP1, TBCB, TBCC, TBCD, TBCK, TBL1XR1, TC2N, TCAF2, TCEA1, TCF7, TEAD2, TENT2, TES, TESPA1, TFG, TGDS, TGFBR2, TGOLN2, THADA, THAP5, THEM4, THEMIS, THOC2, THOC3, THRAP3, THTPA, THUMPD1, THYN1, TIA1, TIMM8B, TIMP1, TIPIN, TLE4, TLE5, TLK1, TLK2, TLN1, TM9SF2, TM9SF3, TMA7, TMA7B, TMC6, TMC8, TMED2, TMED4, TMEM107, TMEM120B, TMEM131, TMEM161B, TMEM167A, TMEM170A, TMEM181, TMEM200B, TMEM209, TMEM219, TMEM223, TMEM230, TMEM258, TMEM43, TMEM50A, TMEM50B, TMEM59, TMEM70, TMEM87A, TMEM9B, TMF1, TMOD3, TMSB10, TMSB4X, TMSB4Y, TMTC4, TMX3, TMX4, TNFAIP3, TNFAIP8, TNFRSF10A, TNFSF10, TNFSF13B, TNFSF8, TNKS2, TNPO1, TNRC6B, TNRC6C, TOMM20, TOMM5, TOP2B, TOPORS, TOR1AIP1, TOR1AIP2, TOX4, TPM4, TPP2, TPRG1, TPT1, TRA2A, TRA2B, TRABD2A, TRAF3IP3, TRANK1, TRAPPC10, TRAPPC2, TRAPPC5, TRAPPC8, TRAT1, TRIM13, TRIM22, TRIM33, TRIM38, TRIM56, TRIM69, TRIP11, TRIP12, TRMT5, TRNT1, TRPM7, TRRAP, TSC22D3, TSNAX, TSPAN14, TSPYL1, TSTD1, TSTD3P, TTC1, TTC17, TTC19, TTC21A, TTC3, TTC39C, TTN, TUBA1A, TUBA1B, TUBA1C, TUBA4A, TUBA4B, TUBB, TUBGCP2, TUG1, TULP4, TUT4, TUT7, TVP23B, TVP23C, TXN, TXNDC12, TXNDC17, TXNDC9, TXNIP, TXNRD1, TYW1, TZMP1, U2SURP, UBA1, UBA3, UBA6, UBAP2L, UBB, UBE2B, UBE2D2, UBE2D3, UBE2L6, UBE2N, UBE2R2, UBE2V1, UBE4A, UBQLN2, UBR2, UBR4, UBR5, UBXN1, UBXN11, UBXN4, UCP2, UFC1, UFL1, UHMK1, UHRF2, UPF2, UPF3B, UPK3BL1, UQCR10, UQCR11, UQCRB, UQCRC2, UQCRFS1, UQCRH, UQCRHL, URGCP-MRPS24, USP10, USP16, USP20, USP3, USP33, USP34, USP48, USP8, USP9X, USP9Y, UTP23, UTP6, UTRN, UTY, UXT, VAMP2, VAPA, VCF1, VCP, VDAC1, VDAC2, VIM, VKORC1, VMP1, VPS13A, VPS13C, VPS13D, VPS26A, VPS28, VPS29, VPS35, VPS36, VPS45, VPS4B, VPS53, WAC, WASF2, WASHC1, WASHC4, WBP11, WBP2, WDR26, WDR33, WDR37, WDR38, WDR6, WDR83, WDR83OS, WIPF1, WNK1, WSB1, WTAP, WWC3, WWP1, XAF1, XBP1, XCL1, XCL2, XPC, XPO1, XPO6, XRCC5, XRCC6, XRN1, YBX1, YIPF4, YME1L1, YPEL1, YPEL5, YTHDC1, YTHDC2, YWHAB, YWHAQ, YWHAZ, YY1, ZBED5, ZBED6, ZBTB1, ZBTB20, ZBTB25, ZBTB38, ZBTB44, ZC3H11A, ZC3H11B, ZC3H13, ZC3H4, ZC3HAV1, ZCRB1, ZFC3H1, ZFP14, ZFP36, ZFP36L1, ZFX, ZMAT3, ZMYND11, ZNF101, ZNF106, ZNF107, ZNF121, ZNF146, ZNF207, ZNF217, ZNF224, ZNF24, ZNF253, ZNF277, ZNF28, ZNF292, ZNF320, ZNF33A, ZNF33B, ZNF397, ZNF429, ZNF43, ZNF431, ZNF451, ZNF48, ZNF492, ZNF493, ZNF506, ZNF512, ZNF525, ZNF578, ZNF589, ZNF626, ZNF638, ZNF655, ZNF681, ZNF683, ZNF706, ZNF708, ZNF714, ZNF737, ZNF740, ZNF761, ZNF766, ZNF780B, ZNF791, ZNF808, ZNF813, ZNF83, ZNF888, ZNF90, ZNF91, ZNF92, ZNF93, ZNFX1, ZNG1A, ZNG1B, ZNG1C, ZNG1E, ZNG1F, ZNHIT1, ZNHIT3, ZRANB2, ZRSR2, ZYX
Column: 41467_2023_44020_MOESM8_ESM.xlsx-markers_MAST_Tat-Ensembl_ID
Caption: In line with the micro-array data on bulk CD4 T cells (Supplementary Fig. **5**)  Supplementary Data 5

Paper: PMC10728105 (part 3 of 4)
